Paper: PMC3197765
Source: Rummagene, which extracts columns of genes from supplementary tables. Genes are given as human symbols even where the study used another organism, and not in the table's order.

Column: v1.xml-Table_1-Unnamed_2; v1.xml-Table_2-Unnamed_1
Genes (7): ADH1A, ADH1B, ADH1C, ADH4, ADH5, ADH6, ADH7
